Paper: PMC11582536
Source: Rummagene, which extracts columns of genes from supplementary tables. Genes are given as human symbols even where the study used another organism, and not in the table's order.

Column: mmc2.xlsx-Table_4-Supplementary_Table_4_ligand_receptor_summary
Genes (1055): LGR4 CDH7 JAG2 IFNA1 IFNL1 GAL EPHB3 RTN4 IL4 IL23A IL9R HMGB1 IL10 THBD WNT7A C5AR2 VEGFA SELPLG ITGB1 PYY NRG1 TNFSF11 SIGLEC1 INHBB GPC5 TCTN1 FGF22 PLAU CCL5 CCL19 CGA SEMA4G HLA-DPB1 WNT7B CXCL6 GLP1R IFNA14 DLK1 BMPR2 FGF2 FGB VEGFB LTBR TNFSF18 PTPRG TLR6 CD27 CD36 FGF6 CSF2RB VTN SSTR1 SPN OXTR NPFFR2 CD24 EFNA3 ROBO1 PTPRF CMKLR1 NTS IL1RAPL1 NTSR2 OPRD1 PTH2 CSF1 PROS1 ZG16B GZMB PLAT TNF TACR2 IL17B KLRK1 PDGFRB IL24 GDNF BMP3 FGFR2 PTN ITGAV GPR39 EFNA1 CD86 CD244 PTGS2 CCR10 BMP6 SELL KISS1R WNT11 NCR3 CFTR CD40LG GFRA1 FGFR4 F2 CCR8 SLC40A1 TAC4 BMPR1A ADORA2B COL2A1 NRP1 CXCR2 F2R SEMA3G NPY2R IL1RN CCL1 GHRH LGR5 CRHR1 CX3CL1 FZD6 ANGPT1 BMP4 IL16 GAS6 HBEGF GIPR TIE1 MC4R QRFPR CD5 CXCL2 NPBWR1 IFNGR1 OSTN F2RL3 GNRH1 LIFR PCSK9 CEACAM1 FCN2 FGF7 EFNA2 MCAM RBP4 IFNA21 LPAR1 NODAL THBS1 AGTR2 OSMR CCL7 UCN2 GHRHR ACKR3 SAA1 NPS ITGA6 GPR37L1 EFNB3 BGN BTN2A1 LAMB2 IL17RC NOTCH1 GH1 TNFRSF25 GALP GHR SDC1 C1QB PLXNB3 LEFTY2 NPFF NPY1R CD96 NECTIN2 IL13RA1 NXPH1 AGR2 PLXNB2 ACKR2 BDKRB2 EDA VIPR2 XCR1 GDF2 RET CD2 KISS1 ACVR1B MFAP5 PTCH1 AGRP CD209 PLXNA1 SLIT2 CCL11 MST1 FGFR3 KITLG FGF23 TNFRSF10C HAS2 ITGA3 RXFP1 ADORA2A FGF17 ID1 OSM IL1R2 CD19 TGFB3 FLT4 CD40 CCL27 PTPRB RLN3 GH2 CHAD GPHA2 ALCAM P2RY14 MC3R NTN1 CP TNFRSF1A CRH ITGA2 SERPINA1 TAC1 TGFB1 DTL KLRC1 EDAR ITGA10 MUC2 LAMA2 LEPR ICAM3 UTS2R HLA-B S100A8 FZD7 RGMA C5AR1 CCKBR FN1 CSF3R SEMA3D CSHL1 EPHA1 IL1R1 NOTCH4 BMP7 EPHA8 TGFB2 LRPAP1 GRP GDF6 IFNA4 CD74 CALCRL EDN3 PTH1R FGF21 RAMP1 SERPINE1 APLN IL17F LRRC4C JAM3 NGFR TNFSF9 EFNA5 CCL17 IFNL3 NTSR1 XCL2 ADAM9 IL20 VIP NMBR LPAR2 NTRK2 IGFL2 IL20RB HSP90AA1 MC2R IL17RB CD34 DEFB103B CD6 PROK1 CALR BMP5 IFNA5 WNT3A PTPRC NRTN OPRM1 IL18RAP C3AR1 ITGAL CCL28 TGFA IGF2R CSF1R FGF5 PROCR MMP13 IL15RA TFPI ITGA8 TGM2 NRP2 GLG1 BDKRB1 FZD10 LAMC3 NTF4 MC5R IL18R1 IFNA6 IHH ARF1 IL22 CD48 HLA-DQA1 EDNRB CCL20 MCHR2 GDF5 MATN1 LTA PLEKHO2 FBN1 HLA-DRA TNFSF12 GALR3 ADM TNFRSF4 AMELX MC1R LRP5 CCL2 IL22RA1 MPL IL7R FPR2 HLA-DRB5 RELN LAMB1 HCRTR2 FGG FLT3 RSPO4 DPP4 AMH CCL23 MRGPRX1 CXCL16 COL18A1 BTNL3 IFNL2 IDO1 BMP15 CRHR2 OMG KIT WNT5A MTNR1B TDO2 GPC1 ANGPT2 ICAM5 TNFRSF11B CLCF1 VASP SDC4 OXT BTC CCL21 DCHS1 CAMP MMP7 CRIPTO PROKR2 DKK1 FLT3LG CCK JAM2 DEFB4A VCAM1 POMC NLGN2 ICAM2 F8 ERBB2 IFNA8 ATP6AP2 NPR1 PDGFB CSH2 IL1RAP ADAM15 PLXNA2 CNTF FZD1 LRRC4 IFNA2 NDP TF SCYL3 TNFRSF10B GALR2 PRND RXFP2 KIR2DS4 HLA-DQB2 NMUR1 CCKAR CCR4 IL19 IGFLR1 GCG CX3CR1 KIR3DL1 CALCB RTN4R NRXN2 FGF16 ADAM23 TNFSF14 RSPO1 KLRC2 FGF3 QRFP HAVCR2 CSF2RA PTPRZ1 BDNF KIR2DL4 JMJD6 IL6R EREG ERBB3 EPHA6 AVPR1A BTN3A1 TACR3 NTN3 WNT3 THPO ACVR1C SFRP1 ITGB2 PPY ALK NPPC SSTR2 CCR6 SEMA6D NPFFR1 SLIT1 BOC IGF1R SHH GIP TNFRSF8 CSF3 ADIPOR1 SOST CXCL13 TNFSF15 MDK C5 CSF2 VIPR1 COL5A3 IL2RA FGF12 MST1R TGFBR3 SPINK1 IL6ST FZD5 ATP1A3 PLAUR IFNA10 HLA-DQB1 KREMEN1 NRG2 BTNL9 EPOR APOB CXCL9 LINGO1 IGFL1 IL31RA FAP DCBLD2 TYRO3 ANGPTL1 NGF IL13 PVR IL10RA EFNA4 CD44 HLA-A ZNRF3 CCL22 CD4 GNAI2 ANXA1 CCL15 PLXNB1 MFAP2 CXCL5 FGF13 IGF1 FGF1 INHA CCL13 IL21 RNASE2 GPR75 EPHB2 IL21R COMP LPL TNC EPHA5 IL20RA XCL1 PROC IL2RG HLA-DQA2 INS CD160 CD200R1 GUCY2C DDR1 SCT AVPR1B IL17A TNFRSF21 NXPH3 CD200 NTN4 CCL26 ROBO4 ITGA11 SEMA3E IFNLR1 NCR3LG1 TACR1 NPR2 ITGA7 ROR2 SCARB1 CANX CTLA4 WNT4 LDLR PENK INHBC FGA OGFR NPB PLD2 FZD4 IL2RB ACVR2A ADM2 MLN IFNW1 AXL TGFBR1 IFNGR2 ADIPOR2 TNFSF13 FGF10 IL12RB1 CCL24 UNC5B FGF4 GALR1 A2M SCARF1 CD79A IL11 CXCL1 KIR3DL2 ICOS WNT2 F9 NAMPT NRCAM KLRD1 CCL4 AVPR2 SPP1 EFNB1 IL7 RSPO3 IFNA7 NPVF FSHB TNFRSF10D KIR2DL1 BAMBI PSAP PDYN AGRN EDNRA APCDD1 MTNR1A DCN SSTR5 RGMB SEMA4C NRXN3 NLGN3 CXCR3 SORT1 NRG4 DCC HEBP1 NPNT LAMP1 COL1A1 SCTR ITGB3 ACKR5 PF4 MERTK F13A1 IL18 CD47 SEMA3A PLXND1 SMO TNFRSF18 ANGPT4 SIRPA HLA-DPA1 ICAM1 LGR6 NID1 THBS2 PLXNC1 F3 UNC5A ATRN IFNA13 TFRC CXCL11 S100A9 SEMA4B PPBP GNRH2 IL12RB2 LRP6 DLK2 FGFR1 CDH1 GFRA2 IL12B CEL IL5 EFEMP1 PDCD1LG2 LRP2 EGF F7 NTRK1 TLR5 FGF9 ERBB4 FASLG CLEC11A UTS2B CD28 FZD9 AMELY INSL3 TNFRSF10A ITGAM IL25 EPHB6 IFNAR2 LPAR4 GRPR OLR1 CTHRC1 DLL4 IL23R CRP HLA-DRB1 IL13RA2 KLB PRLR CORT GPR135 HMMR IFNB1 PROK2 ITGB6 EPHB1 TPO GHRL GPIHBP1 ITGB5 UTS2 RARRES2 ADCYAP1 ITGA1 EPGN UCN3 RYK GPC3 NCSTN SST CCR5 KNG1 LHCGR SEMA5A FAS NTNG2 FPR3 KREMEN2 PIGF TNFSF8 NOTCH2 CFH CXCR5 ADAM17 FGF18 GPR37 CCL3 MRGPRX2 TAC3 HCRT HGF IFNG APLNR BTLA SEMA3C NTNG1 CCR1 TRH FAT4 TYROBP TNFSF10 TNFRSF11A IL4R NPY4R CCR9 NMB NEO1 TLR2 C4BPA GNRHR RPS19 ROBO3 PTDSS1 CD5L PLGRKT AGT CCL25 CCL16 AVP L1CAM CXCR1 CXCL10 FZD2 ADIPOQ INSR CSH1 HHIP NMS NTRK3 PDCD1 MFGE8 PLXNA4 EPHA3 FGF20 NPPA FZD3 FSHR SELE MCHR1 PMCH NLGN1 IFNA16 LRP1 PNOC CXCL3 EGFR GFRA4 SERPINC1 ITGA4 CNTN1 SEMA4D PRLHR IL3 F2RL1 PRL PTHLH KIR2DL3 TNFRSF1B ITGB4 IL11RA TGFBR2 PDGFRA LAMC2 ARTN ROBO2 DKK2 PLG MEPE ADAM2 TMIGD2 GDF9 IL31 NCAM1 EPHB4 ACVR2B LTF BMP8B ITGA2B MUSK DHH UNC5C NPY5R PLXNA3 SEMA7A SORL1 FPR1 C3 MAS1 UNC5D CD22 ADAM12 LSR NRXN1 PDGFA TLR4 HLA-C FGF19 SEMA3B TEK ENG GUCA2A TREM2 FLT1 JAG1 GFRA3 SCN5A IL34 TMEM67 SEMA3F GAST PRLH RXFP3 CXCR4 BMP10 TRHR IL1B CD70 TNFSF13B CNTFR FGF14 RAMP2 KDR SELP NMUR2 CDON RXFP4 CCL8 VSIR IL12A MIA IFNAR1 ADCYAP1R1 PTCH2 SEMA6A ACVR1 NOTCH3 OPRK1 VEGFC GUCA2B IGFL3 LRP8 CCR2 TRAF2 PHEX HLA-E NTF3 ROR1 IL17RA NPY NPW LHB HCRTR1 LIPH AREG TSHR GDF11 PSEN1 FZD8 PTGDR2 RLN2 AMHR2 IFNA17 CD58 SERPINE2 EDN1 ITGAE INHBA LRP4 SSTR3 SDC2 PGF SDC3 ITGAD GP9 AANAT LIF EPHA7 EPHA2 BMPR1B GP6 SERPING1 FGL1 SSTR4 ITGB7 GSTP1 TNFRSF17 S1PR1 TSHB GCGR TNFRSF19 ICAM4 PTH2R LEP ZP3 TNFRSF13C ACVRL1 AGTR1 NPSR1 PDGFC TIMP3 F2RL2 CCRL2 MYOC CD80 DLL1 EDN2 EFNB2 CALCR CCR3 IL6 CCL14 DLL3 CD8A RLN1 GPI NPBWR2 CD276 ICOSLG CD14 DDR2 NPPB BTN2A2 APP PODXL2 CTF1 ULBP2 NRG3 CRLF1 TNFRSF13B EPHA4 IGFBP4 IL5RA GDF7 MMP2 BMP2 VIM IL10RB CD226 VCAN TBXA2R UCN HRH4 TNFRSF14 FGF8 ITGA9 LILRB1 PSPN CXCR6 IGF2 PTH LTB BRS3 OPRL1 ITGAX NMU HHLA2 LAMA1 MMP9 MET LGALS9 CALCA ITGA5 GHSR GLP2R APOE TNFRSF6B ACKR4 IL9 EPO MLNR REN COL4A3 IL15 PDGFD CD81 ASIP LRP11 RSPO2 IL2 IL1A RPSA TNFSF4 MADCAM1 SCYL2 WNT1 IL22RA2 LAG3 INSL5 NPR3 CCR7 STRA6 AMFR TNFRSF12A TNFRSF9 CNTN4 TIGIT ITGB8 COL4A1 EDA2R DEFB4B VLDLR HLA-G CXCL12 PROKR1 IAPP IL3RA
